Source: Rummagene, which extracts columns of genes from supplementary tables. Genes are given as human symbols even where the study used another organism, and not in the table's order.

Genes (12): FIS1 MFF MFN1 MFN2 MT-ATP6 MT-CO2 MT-CO3 MT-CYB MT-ND1 MT-ND2 MT-ND5 OPA1
Column: pwad041_suppl_supplementary_materials.pdf-2-qPCR_detection_primers

Paper: PMC10833457
